Paper: PMC3405997
Source: Rummagene, which extracts columns of genes from supplementary tables. Genes are given as human symbols even where the study used another organism, and not in the table's order.

Column: pgen.1002830.s005.xlsx-Sheet1-Human_Homologene; pgen.1002830.s005.xlsx-Sheet2-Human_Homologene
Caption: Our screening approach identified 322 RNAi constructs that altered MSL-dependent reporter activity (**Table S1**)  Initial candidates identified from a genome-wide RNAi screen to identify novel regulators of dosage compensation.(XLSX)  Click here for additional data file
Genes (156): JUND, DUSP10, PPP1R10, CCNE1, PSMB6, RPS15, PXK, CHRNA3, FUBP1, DHX9, IRF2BPL, RPL6, SRSF1, RPL10A, ARIH1, TBPL1, PTPRN, NXF1, RTF1, DAW1, CSDE1, PSMD7, CDK2, KCNH8, RPL13, ACSS2, RPL28, RHOC, OTP, ZEB1, RNF13, RPS16, MPP7, TUBGCP5, PNISR, SLC2A8, RPL23, MED12L, RPL22, RPL26, TRMT44, PRMT5, RPS27, DAB2, RPL14, FAM91A1, LMO1, SMG6, MCRS1, ACTG1, EXOSC1, RPL7A, CDX2, L3MBTL2, HDAC11, FHL2, EIF3A, CDC40, INTS2, ING1, RBM22, RPL35A, SMG5, SAP30L, SNU13, LIN54, BRMS1L, CLINT1, EIF4E, HMGB2, MED14, RPSA, EIF3B, SLC39A10, TEKT1, GOLGA4, UBR5, RPL32, UPF2, MED15, RPL11, RPS6, TFDP2, HDAC3, RBBP5, RPL17, CUL4B, RPLP2, HOMER2, CHRNA7, RPL18, RPL19, ACTA2, AKIRIN2, CCKAR, KAT8, LEO1, ODAD2, HDAC4, SIN3A, PI4K2B, MUS81, YWHAE, RPS4X, GTF2E1, NCBP1, CTR9, PPFIA1, SLC35B3, RPL4, RPLP0, GTF2F2, BTBD9, RPS24, RPL37, SMG1, ACTG2, RAN, NXT1, GFM2, CDK13, FUS, SYMPK, LUC7L2, DEAF1, RPLP1, RPL8, BPTF, CSTF2T, MSL3, RRM2, ACTB, UPF3B, RPS11, TRRAP, RPS17, CDT1, PAF1, UPF1, PPFIBP1, EP300, COASY, CHRM3, CDC73, RPL27, CCNA2, RPS18, GRM8, MED13L, RPS13, ABCF2, SAP130, SMARCA4, ARID4B, SUDS3, SRRT
